Paper: PMC13744405
Gene lists read by software from the paper's tables and supplementary files (Rummagene). Names were converted to human gene symbols, whatever the organism studied; row order is not kept.

Column: vbag323_supplementary_data.xlsx-Supp_Table_8-gene_symbol
Genes (67): MAP4K1 POM121 SIRT1 KMT2C MAP1A VPS4A GTSE1 DCAF10 SMARCA4 UBTF CHP1 TOB2 ARID4B WASHC2A PLCH2 MMAB FBRSL1 NUMA1 TPD52L2 SH3KBP1 GZF1 CRTC3 ITK TSC1 RAD9A TMC8 CAMKK2 FYN FUBP3 JAK3 GRAMD1A PDS5B GCN1 STK35 CFDP1 PIK3R2 GTF2F1 ATAD2B ARFGEF2 ZKSCAN1 MARK3 PAG1 SOS1 MAP2K1 CDK13 ZNF414 GBF1 BAZ1B NUP43 MDN1 KMT2D DGKA PRKAR2A BBX OAS2 SYNRG KPNA2 CHD1 FLCN MYH9 ANKRD17 MLLT6 CHD1L TLN1 MTA1 UBR5 AKNA
